Paper: PMC10509526
Source: Rummagene, which extracts columns of genes from supplementary tables. Genes are given as human symbols even where the study used another organism, and not in the table's order.

Column: mmc6.csv--genes
Caption: Supplementary data 6
Genes (88): TET2, ZNF638, AGBL4, MANBAL, WDR36, BTBD10, WSCD1, ZNF652, RNF175, GRAMD2B, KLHDC3, HNRNPUL1, DUSP2, RPS6KA2, PRPF38B, TOLLIP, SLC39A3, ANP32D, MRPL28, LHPP, OXER1, SRPRB, CDCA5, QTRT2, MXD3, FARSA, BYSL, EFNA3, SMAD7, CRELD1, TMEM183A, YPEL5, GFOD2, MDM4, CES1, EPHX4, ABCC12, RHEBL1, BPTF, KCTD3, SEC11A, DPH6, AURKAIP1, PTPA, CALM3, SLC35B1, CLTA, ANKIB1, IKBKB, KIF27, MCAT, MED8, LRRC73, ZNF532, DLEU7, RFPL3, LEMD2, SENP2, PHLPP2, CEP350, CEP97, STEAP1, NBPF3, SLF2, GNB1L, SMYD5, SNAP47, TAMALIN, RNF111, DNAJC8, B4GALNT1, NMNAT2, BCAS3, CNTLN, MAPK13, TMEM25, KMT2C, C1orf74, NCBP2AS2, KMT2A, USP3, SENP3, PPP1R14C, PKDCC, PDE1B, ARFIP2, ORC5, SCAF11

Column: mmc7.csv--genes
Caption: Supplementary data 7
Genes (104): FAIM2, CLTA, DNAJC16, NMNAT2, KHDC1, SLC35B1, QTRT2, CDV3, NAP1L2, TMEM183A, OSTM1, ORC5, ARFIP2, MRPL38, ABCC12, NIF3L1, NBPF3, SRPRB, EPHX4, KHK, AURKAIP1, KLHL22, PEX11B, FARSA, BPTF, MED8, CTSB, UGCG, YARS2, SENP3, SND1, POLR3K, MANBAL, ZNF638, PPFIA1, PRPF38B, LUC7L, YPEL5, CDIP1, CES1, FAM193A, RANBP9, IFT52, MIA3, DDX1, FNBP4, KMT2C, MAPK13, STEAP1, ZMYND11, BCAS3, UQCC4, TMEM25, NRBP1, PCF11, TBC1D22B, NAT10, USP7, CRELD1, DLEU7, DNAJC8, DCTPP1, BRF2, TET2, ATG101, ZNF532, RBM33, RANGAP1, TUBGCP4, SCN8A, PGK1, WDR74, WHR1, MKKS, GFOD2, LRRC73, GRINA, MDM4, ANKIB1, BTBD10, CDCA5, PCM1, NCBP2AS2, PKDCC, RNF175, CCAR1, RPS6KA2, EPN2, RNF111, PSMD11, CEP97, METTL21A, HSPA8, B4GALNT1, MCAT, POLR2H, C11orf87, RFPL3, GNB1L, RNF41, DEDD2, KLHDC3, SNAP47, PPP1R14C

Column: mmc1.docx-0-DPYD
Caption: Supplementary data 1
Genes (44): XRCC3, INA, TRIM8, FURIN, ZSWIM6, MAN2A2, COA8, ARL3, SLC39A8, WBP1L, KMT5A, TAF5, SFXN2, CDK2AP1, PCGF6, TSNARE1, CACNA1C, TRMT61A, RILPL2, MAD1L1, SBNO1, ATP5MK, HYKK, FES, OGFOD2, BORCS7, NT5C2, CYP17A1, PPP1R13B, MTRFR, BAG5, MPHOSPH9, C2orf69, KLC1, PDCD11, AS3MT, TRANK1, ZFYVE21, CKB, ABCB9, ARL6IP4, PITPNM2, CNNM2, TYW5

Column: mmc1.docx-0-CHRNA3
Caption: Supplementary data 1
Genes (49): MDK, CHRNA5, DGKZ, LRP1, LRRIQ3, ZNF408, VSIG2, F2, R3HDM2, CREB3L1, CCDC39, MSANTD2, CNKSR2, ZNF804A, ARHGAP1, GIGYF2, STAC3, IMMP2L, ATG13, ESAM, FXR1, TAC3, NGEF, FANCL, COXFA4L2, SNORC, NXPH4, CACNB2, KCNJ13, CKAP5, EFHD1, STAT6, CHRM4, PPP1R16B, MYO1A, TCF4, CHRNB4, IREB2, SNX19, NEMP1, PSMA4, HARBI1, ACTR5, NRGN, SHMT2, AMBRA1, SLC32A1, DNAJC19, NAB2

Column: mmc1.docx-0-VRK2
Caption: Supplementary data 1
Genes (49): SPCS1, IGSF9B, GLT8D1, SEZ6L2, DRD2, L3MBTL2, RFTN2, GNL3, FIMP1, KCTD13, ITIH4, ASPHD1, GDPD3, NISCH, SF3B1, KCNV1, ALDOA, NT5DC2, COQ10B, ITIH3, GOLGA6L4, HSPE1, ANKRD44, NEK4, CNTN4, MARS2, ADAMTSL3, BOLL, TBX6, HIRIP3, MUSTN1, STIMATE, HSPD1, PPP4C, TLCD3B, ZSCAN2, RANGAP1, STIMATE-MUSTN1, STAB1, EP300, CHADL, MAPK3, TAOK2, PLCL1, PBRM1, UQCC5, INO80E, DOC2A, ITIH1

Column: mmc1.docx-0-TMEM219
Caption: Supplementary data 1
Genes (48): SRR, SMG6, PLCH2, GRM3, NCK1, PTPRF, PUS7, TSSK6, KMT2E, PPP2R3A, APH1A, OTUD7B, CILP2, VPS45, SLC35G2, CACNA1I, ANP32E, PBX4, NEK1, PLEKHO1, MAU2, KDM4A, TM6SF2, NCAN, PJA1, SRPK2, SGSM2, C1orf54, GRIA1, CA14, STAG1, MSL2, SUGP1, FUT9, CIART, CLCN3, NDUFA13, ERCC4, ATP2A2, SLC45A1, HAPLN4, TSR1, HPF1, YPEL3, SNAP91, GATAD2A, RERE, PCCB

Column: mmc1.docx-0-CENPM
Caption: Supplementary data 1
Genes (48): AKT3, PAK6, CTNNA1, SDCCAG8, ZDHHC5, SEPTIN3, HSPA9, REEP2, RGS6, KDM3B, NDUFA6, GFRA3, CLP1, SERPING1, MED19, ANKRD63, DGKI, PTN, EGR1, ZNF536, TMX2, TLE1, SMDT1, LUZP2, TNFRSF13C, SHISA8, PLCB2, TCF20, FAM53C, MEF2C, BTBD18, SATB2, PHETA2, WBP2NL, YPEL4, CYP2D6, CTNND1, TBC1D5, CYP26B1, SREBF2, HCN1, ETF1, CDC25C, NAGA, CA8, GRAMD1B, BCL11B, SELENOH

Column: mmc1.docx-0-PCGEM1
Caption: Supplementary data 1
Genes (49): NFATC3, DUS2, EDC4, TSNAXIP1, TLE3, CENPT, THOC7, PRKD1, RAI1, ENKD1, SREBF1, PARD6A, GID4, PSMB10, SLC7A6OS, SLC12A4, MMP16, CNOT1, LCAT, C3orf49, EPC2, ACD, SLC7A6, RANBP10, NUTF2, PLA2G15, DPEP3, DPEP2, CLU, MYO15A, NRN1L, SLC38A7, ATXN7, GFOD2, THAP11, CTRL, TOM1L2, CUL3, DRG2, PSMD6, GRIN2A, DRC3, DDX28, C16orf86, PSKH1, ATPAF2, ESRP2, GPM6A, CSMD1

Column: mmc1.docx-0-EPHX2
Caption: Supplementary data 1
Genes (42): PCDHA7, CD14, KCNB1, PCDHA2, WDR55, PRRG2, HARS2, PCDHA8, PCDHA4, PODXL, RCN3, NOSIP, PCDHA1, SCAF1, NDUFA2, PCDHA9, DND1, CD46, TMCO6, ZMAT2, PRR12, RRAS, IK, NLGN4X, GALNT10, C12orf42, PCDHA5, PTGIS, PCDHA10, HARS1, OSBPL3, TMTC1, C11orf87, CR1L, PCDHA6, GSDME, RIMS1, DPP4, PCDHA3, SLC4A10, MAN2A1, BRINP2

Column: mmc1.docx-1-AC068490_2
Caption: Supplementary data 1
Genes (16): CREB3L4, BCL11B, ACTR1B, CNTN4, CLCN3, ASPHD1, BNIP3L, C12orf43, CACNA1C, CISD2, AKT3, CALN1, ATP2A2, ATG13, BCL2L12, ACE

Column: mmc1.docx-1-CRHR1
Caption: Supplementary data 1
Genes (15): ENOX1, CSMD1, EYS, DNAJA3, CYP7B1, DCLK3, DPYD, CUL9, DDHD2, DARS2, DLGAP2, EMB, DCC, EMX1, EPN2

Column: mmc1.docx-1-FAM114A2
Caption: Supplementary data 1
Genes (17): IL1RAPL1, GATAD2A, ADGRV1, IMMP2L, GRM1, IRF3, GPM6A, GRIN2A, SACK1D, FURIN, GRAMD1B, MRM2, FAM216A, GABBR2, INO80E, KANSL1, HYI

Column: mmc1.docx-1-KIAA1549
Caption: Supplementary data 1
Genes (13): MOB4, MAPK3, KLF6, MAPT, NEBL, LRRC4B, LSM1, MLXIP, MAN2A1, NDFIP2, MAD1L1, MSI2, NAB2

Column: mmc1.docx-1-NEGR1
Caption: Supplementary data 1
Genes (15): PSMA4, PTPRD, PAK6, NLGN4X, PDIA3, NRIP1, NXPH1, PLCH2, PJA1, PCDHA2, PCCB, PDE4B, R3HDM2, OPCML, PCGF3

Column: mmc1.docx-1-THAP8
Caption: Supplementary data 1
Genes (10): TMTC1, ZNF804A, ZNF835, ZNF823, WDR76, TSNARE1, TRPC4, TXNRD1, WSCD2, GALNT17
